Source: Rummagene, which extracts columns of genes from supplementary tables. Genes are given as human symbols even where the study used another organism, and not in the table's order.

Genes (5): UCP1 ZIC1 IQGAP1 TMEM26 UXT
Column: aab-63-61.nxml--Gene
Caption: Details of the primers used for the RT-qPCR assayUCP1ZIC1PGC1αTMEM26IQGAP1UXT

Paper: PMC7059603
